Paper: PMC4222840
Source: Rummagene, which extracts columns of genes from supplementary tables. Genes are given as human symbols even where the study used another organism, and not in the table's order.

Column: 1477-7827-11-109.pdf-13-Gene_symbol; 1477-7827-11-109.nxml--Gene_symbol
Caption: qRT-PCR was performed on 9 genes (RUNX**2**)  The primer sequences (5’-3’) used in qRT-PCRGAPDHRUNX2PSAT1ADAMTS9CXCL1CXCL2CXCL3ITGB5GPX3PTX3
Genes (10): RUNX2 ADAMTS9 CXCL2 PSAT1 CXCL1 GPX3 CXCL3 ITGB5 PTX3 GAPDH
